Gene lists read by software from the paper's tables and supplementary files (Rummagene). Names were converted to human gene symbols, whatever the organism studied; row order is not kept.

Genes (24): COL4A4, CLRN1, BSND, ADGRV1, COCH, CLPP, ALX3, ACTG1, CLDN14, COL4A5, CEACAM16, CIB2, CHD7, CDH23, COL1A1, COL4A6, CCDC50, COL1A2, COL11A1, COL2A1, COL4A3, COL11A2, COL9A1, CABP2
Column: 12920_2021_1052_MOESM1_ESM.docx-0-Gene_Symbol
Caption: standard extraction procedures. The quality and concentration of gDNA were assessed with the NanoDrop **1**  Additional file 1. Table S1: 162 genes of the hearing loss-targeted gene panels

Genes (24): DIAPH1, PJVK, FGFR3, EYA4, ESRRB, CRYM, COL9A2, EYA1, FLNA, FGF8, ECM1, EDN3, FXN, ELMOD3, EDNRB, DIABLO, FOXI1, DSPP, FGF3, FGFR1, FREM1, DIAPH3, GSDME, ESPN
Column: 12920_2021_1052_MOESM1_ESM.docx-0-Unnamed_1
Caption: standard extraction procedures. The quality and concentration of gDNA were assessed with the NanoDrop **1**  Additional file 1. Table S1: 162 genes of the hearing loss-targeted gene panels

Genes (24): HOXA2, GJB6, ILDR1, KARS1, HGF, GLYAT, KITLG, GRXCR1, KCNQ1, KCNE1, GJB2, KCNQ4, GJB3, KCNJ10, GIPC3, GATA3, HARS1, HSD17B4, GPSM2, GJB1, HARS2, GRHL2, HMX1, IL13
Column: 12920_2021_1052_MOESM1_ESM.docx-0-Unnamed_2
Caption: standard extraction procedures. The quality and concentration of gDNA were assessed with the NanoDrop **1**  Additional file 1. Table S1: 162 genes of the hearing loss-targeted gene panels

Genes (20): MARVELD2, LAMA3, LHFPL5, MPZ, MYO7A, LOXHD1, MYO1A, MYH9, MSRB3, KRT9, LRTOMT, MYO3A, MYO1E, MYH14, NDP, MITF, LARS2, MYO6, MYO15A, NDRG1
Column: 12920_2021_1052_MOESM1_ESM.docx-0-Unnamed_3
Caption: standard extraction procedures. The quality and concentration of gDNA were assessed with the NanoDrop **1**  Additional file 1. Table S1: 162 genes of the hearing loss-targeted gene panels

Genes (24): PCDH9, POLR1D, PRPS1, OTOF, POU4F3, PAX3, POLR1C, OPA1, PABPN1, NELL2, POU3F4, NF2, P2RX2, OTOA, NEFL, OTOG, PTPN11, PROKR2, PCDH15, OTOGL, PDZD7, PNPT1, PMP22, PROK2
Column: 12920_2021_1052_MOESM1_ESM.docx-0-Unnamed_4
Caption: standard extraction procedures. The quality and concentration of gDNA were assessed with the NanoDrop **1**  Additional file 1. Table S1: 162 genes of the hearing loss-targeted gene panels

Genes (24): SLC19A2, SALL1, SIX5, SLC26A5, RDX, STRC, SOX10, SALL4, SIX1, PTPRR, TECTA, SNAI2, SLC26A4, PTPRQ, TBC1D24, RPGR, SEC23A, SMAD4, SLC17A8, SERPINB6, SMPX, TCOF1, SEMA3E, TCIRG1
Column: 12920_2021_1052_MOESM1_ESM.docx-0-Unnamed_5
Caption: standard extraction procedures. The quality and concentration of gDNA were assessed with the NanoDrop **1**  Additional file 1. Table S1: 162 genes of the hearing loss-targeted gene panels

Genes (18): TNC, TMPRSS4, TYR, TIMM8A, USH2A, TMC1, TRIOBP, TJP2, USH1C, WFS1, TMEM126A, TSPEAR, TRMU, USH1G, WHRN, TMPRSS3, TMIE, TPRN
Column: 12920_2021_1052_MOESM1_ESM.docx-0-Unnamed_6
Caption: standard extraction procedures. The quality and concentration of gDNA were assessed with the NanoDrop **1**  Additional file 1. Table S1: 162 genes of the hearing loss-targeted gene panels

Paper: PMC8353764
